Paper: PMC11423091
Gene lists read by software from the paper's tables and supplementary files (Rummagene). Names were converted to human gene symbols, whatever the organism studied; row order is not kept.

Column: ADVS-11-2400815-s001.docx-0-Closest_gene
Genes (25): CTNNA2, NELL1, SLC22A1, SCARB2, PPFIBP2, GPRC6A, SLC22A2, C1orf21, KLK15, PM20D1, ATOSB, TECPR1, ATPAF2, ASCL2, SH3D19, KLK3, SLC22A3, TOM1L2, TET2, EHBP1, CGGBP1, TSPAN9, KLK2, EEFSEC, TXNDC16

Column: ADVS-11-2400815-s001.docx-0-Mapped_DisGeNET_gene
Genes (33): THRB, FOXM1, SREBF1, FBXW7, SLC22A3, PPFIBP2, TPCN2, KLK2, RHEB, EPHA3, REG3A, SLC22A1, VCP, WWOX, EEFSEC, EHBP1, HTATIP2, BCAS1, KLK3, SLC45A3, SCARB2, ALKBH5, TH, DDX52, AURKA, HNF1B, PTGER2, LMTK2, KLK15, GPRC6A, HLA-C, TET2, RNF2

Column: ADVS-11-2400815-s001.docx-1-Closest_gene
Genes (36): ASCL2, GPR160, CLPTM1L, ZBTB7B, ZBTB16, SLC41A1, MYEOV, ATOSB, SLC2A4RG, TPM3, TNFSF12, C1orf21, RAD51B, HNF1B, ACTR3B, FMN1, FAM162B, DCST2, ADAMTSL1, HERC2, ATPAF2, EEFSEC, SLC22A3, ATP23, BMP4, BIK, TECPR1, BRI3, TET2, TOM1L2, TPCN2, SPATS2L, DUSP14, KLK2, SLC22A2, HLA-C

Column: ADVS-11-2400815-s001.docx-1-Mapped_DisGeNET_gene
Genes (39): ADAM15, AOX1, VCP, KLK2, ZBTB16, BMP4, RNF2, FECH, ALKBH5, RAD51B, EEFSEC, GPRC6A, SREBF1, ETS2, XRCC2, FLAD1, UBE3A, UBAP2L, RAD23B, SLC2A4RG, TPCN2, CX3CL1, BIK, TNFSF12, LMTK2, HNF1B, CYP27B1, TET2, GPR160, TMPRSS2, SLC22A1, TH, SLC45A3, SLC22A3, GREM1, RPS6, HLA-C, DDX52, CLPTM1L
